Gene lists read by software from the paper's tables and supplementary files (Rummagene). Names were converted to human gene symbols, whatever the organism studied; row order is not kept.

Genes (30): CTSL, CD34, PAX6, SEMA3E, CISH, HSPE1, SLC30A3, ITGA2, SPHK1, SHANK2, MEX3C, NOP58, RHBDL2, NFIA, SPON1, CD163, NOP56, EFHD2, GBP2, MALRD1, SYAP1, SNAP25, DDX56, POU6F1, MIF, TMSB4X, PTPN23, THBD, CYBB, CD53
Column: pbio.3004000.s006.xlsx-Figure_1E_1L_2G-Gene_markers_used_for_cluster_annotations_showing_function_and_reference

Genes (2016): OFD1, MPDU1, UBN1, TMBIM4, RPF2, IFI30, EEF2K, FERMT2, VAMP4, NPAS4, MAP4, SALL2, ABCA9, BNIP3, ABR, PCNT, PTGES3, CDYL2, CCDC47, PWP2, UBE2G1, PRKCE, CNOT7, FASN, FBL, WDR45B, PFDN5, TCHP, PPP1R2, CDC7, LCORL, MZB1, ADARB1, FUCA2, MCU, TMC5, ARHGEF18, RGS19, PLAC8, EPS8, UBE2D2, SRRM1, NCKAP1, POLR2C, C19orf12, RRN3, ELOVL3, FOXL2, FLOT2, CDC45, PDRG1, TMED7, SERINC5, TMEM38A, TPD52L2, RIOK1, ESD, SH3GLB1, AIP, PIN4, BAG3, TNIP1, GLUD2, LAMB1, ANO7, SKI, ZC3H12C, TMEM147, PTPRR, NFKBIZ, MED27, MCM10, PRKX, RAD21, ATP6V0E2, SREK1IP1, PSMC4, RGP1, FBXO8, ABRACL, SLC4A2, SLC30A10, NHERF2, OBSL1, SLC28A3, ROCK2, NCAPH, DBNL, TRIP12, ATXN2L, NDFIP1, ASPSCR1, PRDX3, UPP2, PRKRIP1, SPATA31H1, SPCS2, KIAA0232, PDCD4, IFRD1, VPS4B, GCC2, SPNS1, LETMD1, MRE11, PSTPIP1, SLC39A10, PRSS35, FAM135B, CHTF18, ZNF839, ACCSL, KLHL2, SLC25A36, NDUFB7, SF1, EXOC6, CNN1, TRIO, MYH10, ARL1, GPKOW, RRM2, SPEN, CDCA8, GPM6B, PDZD8, RALGPS2, CA2, INPP1, SSUH2, ZRANB1, CABIN1, MRTO4, KRR1, MAP1LC3B, RHBDL2, SYT9, PALLD, WBP1L, WAS, CRLF3, UBE2M, SRSF7, RRBP1, MPHOSPH6, CHMP1A, LRSAM1, PINX1, PRDX4, WNT9A, STX5, B3GALT4, PLEKHM3, RALA, STIM1, MAEA, MUC6, SUPT16H, ASAP1, TENT5A, LUC7L, TTLL2, SRCAP, CNMD, ATP6V1A, DNAJC3, PQBP1, ZNF646, MYLIP, PDIK1L, NEDD4L, SRPK2, MRPL34, ADSS1, GRK3, PCYT2, BLTP3B, TMX1, IRX1, CLTA, RIGI, HYPK, RAB3IL1, HADHA, BROX, NIPBL, MRPL42, RAB11A, SELENOT, ERP44, RGN, BTBD9, DAPK3, BRCA1, YIF1B, BDH2, SEC14L1, P4HA1, PEA15, UBE2W, SLC4A11, ENO1, RBFOX3, MPRIP, LAPTM4A, SAMD11, SLF2, CMSS1, ARL6IP4, RTF1, TMEM163, CKAP5, ESYT2, PGM2, MLLT1, NAT10, HECTD1, HSPD1, NAGLU, ZFC3H1, MIF, POGLUT1, PFDN4, RPF1, HNRNPUL1, SECISBP2L, UBE2A, SPSB1, ZFAND2B, AMBRA1, MCCC2, CFAP45, RANBP10, OSBPL6, BAHD1, TCEA2, AAR2, SIRT3, DPH6, SUCO, GOLT1A, NIBAN2, THEM6, GMPPB, PSMB6, TMSB10, MASP1, GTF3C6, MRPL9, RBX1, RPL31, ADK, CMC1, TMED4, UNC5A, DESI2, MET, LMAN1, TSC22D4, RASGRP3, FBP1, BORCS8, ATG3, PPM1E, TRIP11, MPHOSPH8, TMCC1, NDUFS4, SPC25, WDR91, SURF6, METAP1D, SSC4D, PSAT1, PDZK1, POMGNT1, TMEM53, POT1, ATPAF1, POMP, INTS3, GRK6, NSRP1, HIBCH, RPTOR, MYO3B, PCBD2, PLA2G2D, CACTIN, HSPA9, STX1B, NDUFA2, BEST3, PHF3, CISD2, WNT6, IFITM3, IGBP1, SPCS3, EIF3E, CDC42SE2, LZIC, PRAMEF5, CTHRC1, MDP1, CARS1, ACOX2, GSTM3, OR1Q1, CYFIP1, STYX, PCBP3, PDIA6, CTNS, C9orf72, ADGRL2, C3orf70, UBR3, YLPM1, ACTB, MICU3, ELOVL4, STT3B, SUPT6H, RAB7A, SYNGR1, PLS3, HIP1, AATF, CPNE3, TACC3, XPO1, SERPINC1, FAH, TKT, ORC2, POP1, ZNF706, GNG5, TAF4, DUSP8, PLCB3, NASP, VCAN, SAMD8, POLD3, EPN1, SYNCRIP, TSPAN31, CLIC4, MICALL2, ZSWIM8, ZNF236, AK1, CHCHD7, LARS1, BSCL2, CLCA2, ODC1, ZNF212, LBR, DDX51, CYBA, CAPZB, PRRC2A, EXOSC4, UBE2S, ZNF609, REXO4, TTC39B, PICALM, STRN3, SRP9, RGS6, RUNDC1, CNTROB, VPS37B, GMFB, PEX13, ZNF280B, UTY, VIL1, SKAP2, DNAJC12, GIGYF2, LITAF, APEH, SLC32A1, BOC, TRIML2, ATRX, CANX, CYBB, PNRC1, SEMA5A, ZNFX1, MGLL, RADIL, ERN2, OSTC, SH3GL1, DECR2, NUDT14, TTLL7, ATXN10, ACMSD, DDX54, CCDC34, PUS10, CXXC1, ARMC10, PALD1, AKAP9, PPP2R1A, MGAT2, MAP1LC3C, VAV2, PRDX2, UAP1, SWT1, MISO1, ST13, KCTD20, EIF2B2, MKNK1, WNK2, SSB, MPP7, CNOT1, OSTF1, URI1, NDUFA7, SF3B2, CTPS1, ERLIN2, TSLIG2, PSMD14, LMAN2, SLC12A3, AKT1, TSPAN6, FAM32A, TPX2, PPP3R1, RMND5A, MITD1, DEPDC1, DERL2, SEPTIN6, ATP7B, IQGAP2, NDRG2, EIF4EBP1, SIM1, POLD4, SRSF1, HEXB, YME1L1, DNAJA3, ARHGEF7, CTSA, SYAP1, OTUD3, CCDC137, LYAR, NAP1L2, SHARPIN, RER1, CCNI, CINP, DNAJC13, AGTRAP, UBE2N, SCYL1, RAB3C, LIMS1, ZNF527, MESD, RRP15, BCAP31, CDC42EP2, NRG1, PARP10, CHD9, PGM3, ALDH2, SELENOS, B4GALT1, TTC3, TMX3, ZNF470, TRIB2, NCOA6, ENOSF1, YWHAE, RHOA, DYRK2, ITGA2, TNFRSF1A, MARK3, PDK2, AKR1C2, CHAC1, PSAP, STX17, HSDL1, PDIA3, SLC35C1, DUT, TIPIN, NOC2L, FGD4, DUSP22, TRABD, LGALS8, FURIN, SMIM12, HCFC1, ARHGAP17, PUS7, OTUD6B, BAZ2B, CCSAP, AHCY, SLC30A3, BCCIP, CARMIL1, NDUFB6, PLEKHM2, FRA10AC1, DDX52, MYCBP, TMED5, JMJD7, NOC3L, MFSD11, SLC2A1, EIF4EBP2, AK2, DNM1, FAM193A, TNK2, SLC6A17, NOP58, FTSJ3, MED30, CAMK1D, SFT2D3, QKI, SCD, FBXL15, CLNS1A, AXIN2, LONP1, ELOA, MYLK, OSBPL9, PCLO, VWA3A, CSGALNACT1, GNAI2, SEC24C, PGAM2, CDV3, TUFM, UGDH, MSRB2, PI4K2A, KIF21B, CAPS, MGA, LPP, RAD50, SLC35A3, NUCB2, CYB561D1, NIFK, ARHGAP24, UFM1, ARPC1A, SLC4A1AP, WASF3, BPIFC, OSBP, RSPRY1, CCDC43, PPM1A, NKAP, PNPLA7, ICE2, TP53INP1, UNC5B, CORO1B, BCL9, LAMTOR4, CBX3, CPZ, DHX16, CTSF, SLC35B4, SLF1, LIG3, EEIG2, GPX7, TP53I11, ATP6V1C1, SMPD3, PHACTR2, COPB2, NUB1, RNF40, STK25, RNF213, CFL2, TSPAN5, VARS1, SGPP2, FCHO2, TFG, PPP1R12A, BRAP, SNAPC2, MND1, EXOSC10, VCL, RPRD1B, KNL1, SLC12A4, ATP6AP2, NMRK1, XRN1, TMEM134, CBX6, CCDC86, SNIP1, MFSD12, SEC31A, TSLIG1, ABCD2, TGOLN2, PLEKHO2, ILK, TMEM263, ABHD14B, KIF20A, PRKCA, UBE2H, XKR3, SLC38A10, TTC1, TBCE, VPS26B, PIP4P1, DGKZ, ATP2A2, SLC14A2, KRTCAP2, ARHGAP5, MRGBP, ACIN1, KMT5B, PTP4A3, MIA3, CLBA1, IQSEC1, ANKRD12, ARRB1, NEMF, INSRR, TRUB2, GAS7, ZAP70, RERE, TOMM40, CWC27, DOP1B, GNAL, SH3D19, GPS2, SRPRA, GMDS, GTF2F1, ENDOD1, EI24, PDCD5, MYO15A, RAP1GAP2, MAD2L1BP, HACD3, CIAO2A, ICA1, NOL11, RBCK1, CAPZA1, PPP1CA, SHMT2, SOD1, ADPRS, WRN, EXOSC6, B4GALT7, KPNA4, DNAJC9, MRPL44, RNF25, ASMTL, KCMF1, MAF1, TWF2, RNF145, NDRG1, TP53I13, SMC1A, SAMHD1, TSR2, TIMM29, CDC6, IP6K1, CHMP5, BCKDHB, SLC6A13, TBC1D2, GET1, OR2S2, TLR6, SLC39A7, COPZ1, THBD, UMAD1, CCDC150, ABCF3, SYTL4, ARHGAP32, CEP135, CCDC25, ACADL, GNB2, TRAPPC2B, SPCS1, LRRCC1, DAPP1, ALDH16A1, NDUFB8, ASPH, H3C2, SGMS1, NSF, SLC6A4, NOL9, MICOS10, HSP90B1, NBR1, DEK, RNF146, TUBA1A, HEXIM1, TPM4, EIF4E2, DIAPH2, NARS1, MROH1, PTPRA, AQP8, POP4, CYB5A, C3, SMARCD1, PHF20L1, STK3, BAG6, CD55, PRPF3, PARVB, TAF3, CTSH, HDHD5, RIC3, CLEC10A, PRELID3B, FTCD, PARD3, MTOR, BAZ1B, MARS1, SIPA1L1, DRAM2, TAF10, TAX1BP3, CYB5D2, CCDC134, ALOX12B, FANCD2, PFDN2, TMEM100, ADAM11, IRS1, ITPKA, AURKAIP1, SLC4A8, BLZF1, DDX42, PTCD3, KCNV1, RBM42, SUOX, PPIA, PGBD3, PHB1, CTSC, GCC1, SLC35E1, BANF1, CDK14, METTL3, CCDC66, ADCY5, TRAF3, PIK3AP1, USP5, ALDH4A1, LAP3, QPRT, EMC10, MRPS14, MTR, GALNT7, ANO10, RPL8, RAB6A, MCM2, NUDT19, U2SURP, FKBP8, DOLPP1, TMEM115, HDGFL3, TRAM1, FSCN1, RBM15, OLFM3, BPNT1, TMIGD2, COL24A1, BAG1, DEPDC7, GPATCH2L, NDUFC2, CHRAC1, RTP4, FAM50A, EPB41L1, SDF2, COL11A2, SRXN1, SYS1, SAR1A, FLNB, WWP2, IQGAP1, GLDC, LSM2, WDFY2, MLEC, TM9SF2, YWHAG, NIT2, RASSF5, ACAT1, SUN1, SIN3A, GOSR2, DCDC1, TAX1BP1, PXN, BCL2, SLC25A48, WIPF1, AKAP11, RAB27B, SEC61A2, MEX3C, AP2M1, ZC3H13, HNRNPM, CCT3, CDK5R1, RANBP1, ARFGAP3, SYCP2, RALGAPA1, SHISAL2B, SLC27A2, RAB1A, CYB5R2, JADE1, MACO1, IKBKG, SUPT7L, SMIM7, LDHB, CIT, HSBP1, GEMIN7, SRFBP1, KCNK4, MRPL36, PDE6D, RUVBL1, MYF5, UBXN6, OXCT2, SRRT, EIF2AK4, NCK1, ESRP1, STAMBP, C11orf98, MAST2, AMER2, USP16, ZC3H4, COIL, NMD3, CDC42, PPP2R3A, MAT2A, ALDH6A1, WASHC3, RPS29, PAPSS1, DGKB, RGS5, TMCO1, MTCH2, FHL2, DDOST, SEPTIN7, ARPC2, MRAS, SCAF11, CDYL, DDRGK1, MTA2, SRP19, DAB2IP, DNAH9, TMF1, GORAB, WDR1, SNRPA1, OR5D14, KMT2E, LIN37, H1-3, ACAA2, BAG4, SUGP1, DAZAP1, BLNK, ERCC8, CDC37, APOOL, RTF2, ILF2, ELMOD3, ASIC5, FA2H, HSP90AA1, UXS1, CYRIB, PHLDB2, PARP1, GNG10, SCAMP1, FYB1, PPP2R5D, CHCHD4, TMSB4X, NLE1, SYNRG, SLC36A1, SDE2, MTHFR, TBC1D16, DUS3L, RAI14, GSR, SCRIB, RAB18, PACSIN2, SSR1, NOL12, MUC22, CREG2, PTGS2, SLC25A10, PSMD10, PRKACA, RBM33, INVS, RAB2A, KATNBL1, PHAF1, KIAA1143, TTPAL, ATP6V1D, RNASEK, NPAT, CNTN3, SMARCA4, DDA1, CDK6, NDE1, MPC1, BRK1, RPS6KA3, BCL11A, CEP164, CMPK1, TSR1, SDCBP, FRMPD4, NALF1, DCUN1D5, HDAC11, ARHGAP21, PAK1IP1, SLC10A7, OR4B1, SMARCB1, SERF2, TOP2B, HSPE1, PCK1, UBASH3B, CTR9, CFB, ZMAT2, PRXL2B, CSNK1G2, CHMP2A, DLG2, ELAPOR2, NCKAP5L, XPNPEP3, SRD5A3, DCK, MEA1, PAX6, COPE, GPHN, RPA2, SEL1L, DOK1, PTPN11, OSBPL1A, PIM3, DNAJC8, UNC50, RIOK3, SPPL3, GCSH, MMP13, MICU1, ZSCAN29, MLF1, MED4, C11orf58, NOP16, BCL2A1, EVL, FCHSD2, ZRANB2, HNRNPL, ACBD4, PRKD1, COPG2, RAD23B, SLMAP, BLOC1S6, DKC1, CNTNAP4, CCNT2, USP47, RAB35, GATAD1, ARAP1, CBFA2T3, HAT1, GMEB1, EIF3H, SLC5A4, PLPP3, DDX5, SERPINB9, RRS1, INPPL1, GIT2, CLEC5A, NANP, CHAF1B, ARHGAP18, CDK19, TRIQK, PGD, SYF2, DLGAP5, SLX1B, GPATCH11, AIFM1, MFAP1, RRM1, HMGCS1, SEC22B, TM9SF3, NKRF, ANGPT4, UHRF1, AUH, ASH2L, SEPHS1, PTGIR, RPIA, ADIPOR2, COL3A1, FNIP2, NAPG, PCF11, C1orf50, FGFR1OP2, DCAF7, PTGR1, VARS2, COL18A1, NOB1, NHP2, FAM3D, SORBS3, GSN, PTK2, MAK16, MYO6, TCP11L1, RNF13, POGLUT2, CNIH1, EPS15L1, TMEM128, KIF20B, PLA2G15, SLK, PTPN4, CENPE, FNBP4, CNOT4, TRNAU1AP, ATP6AP1, QTGAL, SRSF3, CHD6, GABARAP, ARPC5, HSPA4L, ASPA, PRKCD, FAF2, UTP14A, ERH, MAGEE1, PAFAH1B1, CDA, DDX56, PYGB, CLPTM1, KNOP1, KDM2B, UBA1, SAFB2, TMED2, CAPN3, CEP131, RPS6KA5, MBOAT7, PRAF2, KIFC1, HSD11B1, RIC8A, NUDT16, EDEM3, DTD1, CHD1, M6PR, HEXIM2, CKB, MFF, DDX28, ACACA, SCFD1, CCNE1, LMNA, REV3L, CFAP144, MICAL3, TMEM50B, PHF10, TBP, PRPF40A, RFC1, NCALD, PTPN23, PI4K2B, RARS2, NHLRC2, PIK3CB, RFK, TMEM9, TMEM231, UBQLN1, ACADVL, SNX17, INPP4B, EYA1, JAM3, NVL, SEC62, DPP7, CNPPD1, FLOT1, GRN, B9D1, OAT, SEC11C, KLRF2, MCTP1, ZBTB35, ACTR3, MRPL47, GRAMD1A, HSD17B8, TPSG1, GON4L, SLC35A2, MDN1, ING5, PELI1, CCDC112, GLIPR1, BCAT1, MRPL49, SC5D, HPCAL1, TIMM10, CTBS, RBM4, PIDD1, RPS6, CDK12, ARHGAP26, TAF7, COQ10A, PLBD2, PCTP, CDH2, FBLN5, GTPBP1, SF3B5, TMEM86A, COPA, ADGRE3, TSPAN7, MPDZ, LCTL, RSRC2, RBM25, FAM107B, MRPL28, SLC7A6, NUP50, SART1, POLR1F, PNPLA2, SEC61B, BCAS3, ARHGDIA, FUBP3, NOL10, EPHA3, PRPS1, ATP6V1H, TTC28, SLC13A4, YEATS4, SEMA4G, SMC2, HUWE1, CDIPT, GLYR1, HPGDS, HPCAL4, AP3S2, AP4E1, ATP6V1E1, PAWR, UBE2V2, EFHD2, ZDHHC5, CLUH, UTP11, MAP7, IL1RAPL1, SYNJ2BP, FER, NCOA1, PSD, GSTCD, CEP112, SLC9A3, SEMA3B, CCDC80, CCDC88C, USP49, CFDP1, PDIA4, PRPF18, DERL1, MED6, MANF, ABHD16A, USPL1, CDC42BPA, SNX2, PLIN2, PTGER2, KLC3, NKTR, STX7, IDH3B, FBRS, TRANK1, PDCD6IP, IST1, GNAI1, PLSCR1, CLTC, AFG1L, TAT, ATP2B3, YJU2B, DDX24, STARD3, SPHK1, SULF1, GLRX3, CENPC, TRIM23, RAP1B, ELP5, DAP, FSAF1, PPP1R15A, ATP1B2, TIMP2, DBI, PHLDA3, ACTR2, PIN1, CREBZF, SLC7A13, KDELR2, MTRES1, EMC3, PRKAR1B, RAB10, ZC3H14, LRRFIP2, CDC40, MCM3, RAE1, PIPOX, CCT6A, MIPOL1, RPAP3, GRIPAP1, CCNA1, FBXO32, PSMB7, HAO1, MXRA7, ABCA4, RUSC1, LACTB, CFAP44, SLC22A3, ATP6V0C, SEMA3E, FAM76A, EIF5B, PMM2, HIPK2, ASCC2, MAP3K9, KPNA6, PRODH2, ABRAXAS2, CNPY4, ASL, EMC7, DNAJC10, CDK5RAP2, FNBP1, ABCD3, THUMPD1, MAN1B1, GTPBP2, CSNK1G1, CALR, BET1L, BOD1, SFSWAP, ING4, RBMS1, MYO9A, MIER1, ZFAND5, CASKIN1, ATP6V1G1, ATP6V0A1, TXNRD1, PDE3B, CCDC93, GATC, AFDN, TMEM131, BKGD, CCT7, RAB14, ANLN, GOLGA8R, TMEM43, METTL24, TCEA1, ARHGAP39, CHP1, WBP11, PRELID1, LRRIQ1, TLCD2, DNAJC25, PPP1R18, TGM1, MUCL3, IRAG1, ALDH1L2, NUAK1, EOGT, DDX27, KDM8, BUB3, GPLD1, NOM1, ELMO1, SARAF, CCHCR1, DHX38, PIGK, TMEM208, PPM1G, SDHB, UBE2J1, ITPKB, SOWAHB, GADD45GIP1, GOLGB1, CWC15, CD53, NME8, CWC22, CDCP2, EIF3J, LIN52, MPPED2, SNX19, GALNT1, ADA, RPL27, CENPH, MMP2, CPT1A, CHMP2B, OCLN, HYOU1, DNAJB11, GKAP1, TMEM184B, MAN1A2, CTTN, TNIP3, ALX3, KIAA1328, NCOR2, MARCHF1, RDX, MKRN1, UFL1, THAP4, MFSD8, PPP2R2A, PSMG4, SETD1B, SHANK2, DRD3, SEPTIN2, SYTL3, HIGD2A, ISOC2, ZC3H18, UGCG, ACBD3, RIMS1, FADS3, INPP5A, GNL3L, TDG, TMEM179, KIF13A, AHCYL2, ZNF20, FAT4, DAAM2, IFT20, SART3, ESF1, ZDHHC3, MMP16, WAC, CBL, RASA1, TUBA3D, GLUL, PREX2, THUMPD3, ENTPD5, IRX6, CASP8AP2, PPP1R10, BUD23, TEC, CTSL, CKS2, TUBA1C, SRC, PGRMC2, FBLN7, SMC4, MEPCE, APIP, SURF4, NEURL1B, EIF4E3, PCNA, PUM3, IL12RB2, PFKM, MOB2, ARFGAP1, CENPL, ETFB, PFDN1, ABCA10, RPL18, AFG3L2, ACTN2, CYB5R3, GBA2, SORT1, PPP6R3, ZNF775, CETN3, CAD, FKBP15, FSTL5, HSDL2, B4GALT4, PEG3, SNAP47, THOC2, APPL1, MYD88, BSG, ARHGAP1, RASSF2, NUP107, NFKBIL1, GOLGA2, PPTC7, DEAF1, DMTF1, BTBD8, ZNF665, TAGLN2, MYO1E, SNTG1, NFIA, SNAP25, KIF15, DIRAS2, PPME1, ARID1B, PAK1, CUL4A, LARS2, AP2A1, MALRD1, ITSN1, FUT6, YKT6, STK32B, LMO7, SEPTIN9, ANKRD7, PTPRS, PAIP2B, MMP25, OSTM1, MRPL19, PTPN2, DHX36, ENPP7, NSFL1C, CAT, TALDO1, TMEM87A, CYP26C1, RIN2, DNAJC2, ABHD17A, CNEP1R1, DAZAP2, ALAS1, ULK2, PKM, USP6NL, SCN2B, ERLEC1, KDM6A, RAB4B, TLN2, CEP350, DHRS1, PLCG1, DYNLT1, MDH2, TBL2, MS4A8, AFF4, CHMP3, SPON1, SLC41A2, COL1A1, ACE, ARGLU1, TOR1B, XPNPEP1, TTC36, CENPS, CCDC57, SLC44A2, SRGAP1, RNASET2, SERBP1, RBMX2, LGMN, CAP1, IMP4, VPS13C, UBXN4, MRPL39, RABEP1, PLA2G1B, DLAT, CHRNE, LRPAP1, CD34, DOCK10, TGM2, DNAJC5, MKI67, VPS37C, RABAC1, NOSIP, LCLAT1, BET1, ALDH7A1, YEATS2, CDHR2, SLC30A7, IMMT, TXNDC5, OTULIN, DAW1, NCAPD2, CHORDC1, EIF4B, CSRNP3, DAXX, SLC35D4, UBAP1, SDAD1, KPNB1, CAMLG, SFT2D2, ABCC1, CRELD1, MAGEL2, B3GNT2, TLR8, CALML4, SETD1A, EDC3, CTH, SNX8, MRPL1, MRPL33, MMUT, PDLIM3, NIPA2, FIS1, AFAP1, HM13, OSER1, MOB3A, UGGT1, PSENEN, SPTY2D1, TOMM22, IPMK, RAD51C, C1orf216, SGK3, TRPT1, ASRGL1, RHOQ, SYP, USH1G, ELL, SMOC1, SPAG1, RAD54L2, TOPBP1, LTV1, PROM1, PPP1R16B, PPP3CA, QDPR, SPART, GNL2, TXNDC16, PITPNC1, PPP1R9A, HADH, MYO5A, POLA1, TECTA, ATL2, TRAIP, DNAJC17, NPM1, ANO6, EHBP1, SNW1, HDDC2, KCNS1, ASIC2, RPL15, MTHFD2L, BICD2, ADH7, RPLP1, SDHAF4, RBM19, CHAF1A, DHX37, SH3KBP1, TMEM165, STX12, C19orf25, NELFE, HTR7, NUSAP1, RPL30, WASHC2A, GUK1, RWDD1, TOLLIP, CIB1, SRSF4, TMEM120B, GAR1, SPOUT1, TAF1, CRAT, SLC10A2, SERPINI1, SLC48A1, CD163, SMC3, TNIK, PARP14, CRISPLD2, EIF3CL, SUDS3, KIF11, CMIP, R3HDM1, SUGT1, GYPC, BLOC1S4, CHMP4B, MPHOSPH10, SPECC1L, ARF5, LRP5, CALD1, C18orf32, DGKD, SPAG9, HOOK3, MRPS5, MOB1A, MDH1, CDH12, CSK, GBP2, ARTN, TXLNA, SLBP, GOLIM4, PLXND1, UVSSA, IMPDH2, MED15, GAREM1, ATP6V1F, PAF1, TMED9, SPTLC2, DBT, MADCAM1, TPI1, TAP1, LUC7L3, GALNT2, CCDC89, VCX, TTC4, GPR155, DRC11, CSTF3, SMG7, MRPL21, FEM1C, SERINC1, THEM5, PDCD10, RIDA, MYSM1, SEC63, CHMP7, CFAP20, SYMPK, FAM78B, TFB1M, ASB11, PEBP1, ANKRD6, USP10, SLC30A9, NAP1L1, STRAP, GRAMD1B, RHAG, SNX25, NADK2, BSDC1, HNRNPH2, LAMTOR1, ZIM3, HGS, DDX46, ACSL1, DNAJC1, MTPN, MGST3, RBM17, FILIP1L, ELP6, GLG1, ELOVL6, CCDC22, ATP6V0B, RRAS2, POLDIP3, HPRT1, UPF3A, LSM4, TAOK3, GRINA, IMPA1, SPATS2L, HYAL3, ABCC4, ARPC4, OR4A15, AGK, CRYL1, PLCL2, ADH5, TMX2, KCNJ2, KLC4, CTSB, ADI1, MATN3, SLC27A4, VAMP3, AP1AR, REEP5, KMT2A, BAZ1A, SRPRB, RTN4, RHEB, UCP2, PNPLA6, RIOK2, PPP1R37, IVD, PHRF1, PCNX2, PACS1, FUS, SMIM15, DACH2, MEAF6, ARL8A, PTEN, CEACAM19, LSM14A, NEB, PRKD3, SPAST, CEP55, ZNF585B, SUPT4H1, CCDC9, RBM43, DNAAF4, CCND3, LONRF2, KANSL1, GEMIN8, PLGRKT, DNMT3A, FAM174C, TBC1D15, PPT1, FAM162A, ARF6, DYRK1A, MIDN, GPD2, PCYT1B, PPP2CA, DNAJB5, LRP8, FKBP2, CIAPIN1, TASOR, VMP1, CDK11B, OXR1, UNC13C, NOP56, CAB39, CEP63, PCGF1, ALOXE3, SCML4, SAP30L, ITIH3, RELCH, PRP4K, CSMD3, RBM5, RETSAT, KLHDC8A, SAP18, ITPA, MRPL18, GDAP2, CYTH1, RPLP0, SLU7, PSMD12, ZFYVE19, TMED10, H2AX, DNAJC19, SLC9A8, ODF2, RNF123, ARHGAP15, CEP41, PPRC1, OAZ1
Column: pbio.3004000.s006.xlsx-Figure_1E-M_S1_S2-Unnamed_6

Paper: PMC13588380
